Paper: PMC11892419
Gene lists read by software from the paper's tables and supplementary files (Rummagene). Names were converted to human gene symbols, whatever the organism studied; row order is not kept.

Column: 44386_2025_6_MOESM4_ESM.xlsx-Table_S3-Unnamed_14
Genes (378): RAB18, MTG1, TAF5, AFG3L2, TPRKB, POLE2, EXOSC7, UMPS, RNMT, PSMD13, EXOSC1, FDPS, DARS1, PPWD1, YKT6, MRPL17, POLE, ADAT3, HIBCH, NOP58, SMC5, ARL2, MTIF2, FTSJ1, PSMD14, DPH6, PSMC3, MCM2, NADK2, SRP54, TRAP1, GTPBP8, NARS2, DDX54, GFM1, MINDY3, MEAF6, RBMX2, SPOUT1, MTG2, DDX46, ATG7, CCT8, CCT4, EIF3B, SENP1, DIMT1, FPGS, RFC3, WDR3, DAD1, DPM3, BCS1L, POR, TIMM50, GNL2, MARS2, DCAKD, GFM2, YEATS4, DDX31, GUK1, SF3B6, RBM19, SLC25A11, GRWD1, TYMS, U2AF2, CYC1, PLRG1, TRMT1, PSMC5, PGS1, GPN2, CPPED1, PISD, SRPRA, MRPL22, PPP6C, HSPA9, PSMB2, RABGGTB, GMPS, YARS2, PIGP, ACP5, RCL1, USP39, DDX11, GATB, GLOD4, SRD5A3, MLH1, TWNK, SNRPA1, HAT1, QRSL1, NOP56, CETN3, MOCS3, METTL3, METAP2, MCM7, ATP6V1C1, QARS1, PSMA6, PMPCA, PSMC6, RPL19, RNASEH2A, SRM, RAN, GARS1, FDXR, PRPF4, DDX56, UBA2, TECR, MPC2, XPO1, PSMA4, EXO5, NUDT2, SERAC1, RPS23, SRSF10, ADSL, SYVN1, UBA52, YRDC, SAE1, HSPE1, PRPF19, POLA1, PSMB1, SMNDC1, MCM4, ATP6V1A, SMC4, PRUNE1, RPL13A, EIF4A3, UBA3, GLRX3, RRM1, HSPD1, NVL, UBE2K, LARS1, KARS1, SRP19, RPP21, CIAO3, PWP1, TSR3, DDX23, ATP6V0C, RACK1, RPN1, TSEN2, RPS20, LARS2, BMS1, G6PD, CCT2, NOA1, ALAD, WDR33, CRPPA, MCM6, PSMD1, COQ2, MRPL1, GPN1, VPS29, PIGM, NAA20, ERCC2, METTL14, SNRNP70, DDX41, CDC40, REXO1, WDR12, RIOK2, DUT, CLPB, WARS2, DCTN5, UBE2I, EIF3I, DDX47, RPP30, PIGQ, EIF3F, SF3B3, EXOSC6, ODC1, DTYMK, PSMD7, PPIH, ATP5F1E, CYCS, INTS11, TPI1, BUD23, ETF1, IBA57, GMPPB, PSMA1, CEPT1, PGD, EIPR1, EEF1G, ZDHHC4, DDX18, EIF2B5, PI4KB, RFC1, AQR, POLRMT, DHX37, YARS1, PIGA, HM13, ALYREF, LYRM4, TIMM23, PIGK, MSH6, POLR1A, SMC6, DDOST, COPA, EARS2, DHDDS, PSMA5, PIGB, PCNA, PSMD12, COQ5, GFER, PITRM1, SENP6, PPIL3, ERAL1, DPM1, DPH2, LIG1, ATP5F1A, PIGH, METTL15, TIMM10, NOL10, PSMC2, TRA2B, BCKDHB, YME1L1, RNGTT, KCTD2, MCM3, VCP, ALG14, POLN, PDXK, SLC3A1, PIK3C3, MRPL13, FARS2, RFC4, DPH5, LIPT1, PCSK9, GTPBP3, RPS2, ATP13A1, FARSA, PTRH2, POLD1, PSMB4, TUFM, EIF2B1, ATP6V1E1, FTSJ3, NEK2, NLE1, RRP8, AP4S1, ABCE1, MTO1, PSMC1, SETX, TBL3, SEC13, TCP1, EFL1, NPLOC4, PSMA3, RPL14, PSMD8, DOHH, COX10, AK2, PARS2, PMS2, RTCB, DUSP12, EIF2B2, DCAF13, DOLK, TRMT2A, EPRS1, MIPEP, CDIPT, FNTA, DRG1, PHB2, EMG1, ITPA, THG1L, UQCRFS1, NDUFAB1, DRG2, SF3B4, EIF5B, HEMK2, MRM3, PCYT2, PRP4K, RPIA, POLR1B, SLC35E1, WARS1, CCT7, GCLC, LAP3, MCM5, UBE2N, PDF, HCCS, NOP2, DHODH, CAPN7, NFS1, CLP1, EXOSC4, RAB7A, DNAAF10, GET3, UBE2M, SMU1, OLA1, CNOT9, TRMU, RIOK1, USP7, UNG, DPAGT1, IARS1, GPN3, SPCS1, SPCS3, CLPP, PDSS1, MEPCE, POLD2, PIGC, CPSF3, RPE, POP1, DPH1, DBR1, GTPBP4, EIF2S1, AP2S1, ERCC1, ACTR6, PIGV

Column: 44386_2025_6_MOESM5_ESM.xlsx-Table_S5-Unnamed_1
Genes (203): PIKFYVE, NOL10, PPEF1, MCM5, ABCB6, GNPNAT1, PDK1, GATB, SMC1A, WBP1, CDC6, TIMM50, PRL, CTPS1, EIF3B, SOFU1, CNOT9, NOP58, RIOK2, ZDHHC2, AGXT, MCM6, RPL22, EXOSC9, MBD5, NMT1, DBR1, CCT3, BDP1, COX10, MCM3, UBA2, MSH6, FH, PIK3R4, DDX23, DPAGT1, PIGM, POR, PHB2, DHX8, RACK1, EXOSC10, TSR3, DOHH, RPL19, ATAD3A, ORC5, WDR46, TRMT61A, PMS1, DNAAF10, GCG, UMPS, ALG14, ERCC1, MORC1, RAB6A, OLA1, ZDHHC8, DDX19B, RIOK1, UNG, CDIPT, CPPED1, DDX51, EXOSC1, PABPC1, NUBP1, RRP8, DDX41, ALG13, UBP1, EIF4A3, SNRPA, SNRPB2, MBOAT2, CYP26A1, HAS1, ARF1, HSP90B1, PIGA, RPL3, POLR2B, ADSS2, PDXK, DDI1, AASDHPPT, CPSF3, CLP1, CTDSP1, YRDC, PTPA, ATG7, PRPF31, DPM1, CETN1, RTCB, RAB18, PSMD14, TBL3, HM13, CIAO3, RPN2, DCX, METAP2, PWP1, UCHL3, SRP54, UBA1, COQ2, PTH2, TCP1, TPRKB, CCT2, TMEM171, EIF3I, RPN1, AQR, RPLP1, PPIL2, SMC6, VCP, PGM1, ZDHHC7, RPL17, PDF, GLYAT, DDX27, UQCRC2, WDR12, SETD7, DHX38, CLK3, SNRPA1, CCT8, UBA3, DNM2, SF3B3, SENP2, WDR3, COQ5, USP13, VPS29, SLC25A26, EXOSC6, CDC40, DDX17, NFS1, PABPN1, GRWD1, ELP1, TIMM23, CDSN, CCT4, PSMC1, SSB, PLRG1, MCM2, GTPBP4, DKC1, PROK2, SMC4, POLR2A, DUSP12, HSPD1, ADSL, APP, DDX47, SYVN1, PSD, SPC25, CCT5, CCN6, DHX15, ALAD, CYP19A1, PRPF4, DPH1, RAN, RPS12, EIF3F, RCL1, PRPF19, HCCS, ERCC2, DHX36, EFTUD2, PIGH, EMG1, TKT, VPS4A, ERAL1, ABCE1, USP39, CHAF1A, PEBP1, HSPA2, XRN1, HPRT1, UBC, MOCS3, DPH6
